Paper: PMC7547373 (part 1 of 3)
Gene lists read by software from the paper's tables and supplementary files (Rummagene). Names were converted to human gene symbols, whatever the organism studied; row order is not kept.

Column: mmc4.xlsx-Viral_process-Lung_specific_Viral_process
Caption: Multimedia component 4Lung specific pathway based drugs
Genes (330): PSMB6 CAV1 PSMB4 BECN1 RANBP1 SYK PSMB5 EIF4A1 RCOR1 MAVS PSMB10 KRT18 SNAPIN PSMA7 DAXX SF3B2 VIM HNRNPA1 IL2RG NUP85 EIF4H BIN1 RAD23A TSG101 AP1G2 CD247 TRAM1 RXRA TAP1 NUP98 DERL1 HNRNPK SP1 SUV39H1 CD46 NUP43 KRT8 SMARCB1 PML ITSN2 CBX5 DDB1 UBE2I SRC CXADR PDGFRA PSMB9 NUP210 GYPA HSPD1 ATF7IP RNF216 LAMP1 BUB1 MRE11 NEDD4L ITGB5 GBF1 KPNB1 CLEC4G RBL1 ITGAV HLA-B PLCG1 CREB3 MMP1 PSIP1 CLEC4M CEBPA KPNA3 CFLAR POLA1 IDE NFX1 PRMT6 TBP STAT1 KAT2B IK SP110 RTN3 NCAM1 KRT19 PARD6A PSMA4 FLT3 TAF5 BANF1 BAX RBX1 FDPS HSPA8 NUP205 NPM1 ITGB3 LTBR SLC25A6 TNFRSF14 RPSA PVR ERCC3 EIF4A2 RAN EP300 CUL2 HLA-A MDM2 CCNT1 NCKAP1 BRD4 KPNA4 NUP62 NUP107 STAT3 FKBP8 PACS2 CRTC3 USP7 PSMB8 MAPK3 TAF1 CREB1 ITGA2 IPO7 WDR48 TRIM25 COPB1 CTBP2 HLA-C CTNNB1 HLA-DRA SET RIGI IRF3 HCFC1 IVNS1ABP GTF2B SCARB1 MAP3K5 KAT2A APOBEC3G PPIA SRPK1 ITGA5 CALCOCO2 ZC3H7B E4F1 AZI2 PCNA CTBP1 IL16 BICD1 CDC25C LYN NFKBIA UBR5 PIK3R1 VRK2 GRB2 TAF4 SGTA GTF2E1 EPHA2 CD4 UBR4 UBE3A TLN1 WASF2 ITSN1 SND1 ISG15 FBXL2 CLDN1 IPO5 DYNC1LI1 PSMA3 SCRIB CCDC86 POLR2E VAPB PSMB7 SCARB2 RAE1 APOBEC3C RIPK1 CD81 KDM4A VAC14 PAK2 FYN CFH SIRT1 NUP153 CCNA2 TP53 CARM1 KPNA2 CENPA DAG1 TBKBP1 C1QBP TSC2 IFIT1 PAAF1 FADD BNIP3 SNW1 FBXW7 NLRX1 PSMC3 CD209 SHC1 YWHAB TRIM28 CADM1 LCK KCTD5 NUP155 MICB DLG1 NEDD4 SP100 AMBP IRF7 NUP88 RCC1 KARS1 PILRA TOP1 AXL KLC1 TNFRSF1A LDLR EIF4E ABI1 PSMB1 VDAC1 CD93 MPDZ DYNLT1 STAT2 TP73 DYRK1A TPR CUL5 HCK PDCD6IP APOA2 TRIM5 XPO1 BTRC DHX58 TBK1 BNIP3L EIF4G1 NUP214 CUL4A CCR5 PSMB2 CUL7 KAT5 DDX3X GAS6 CCNT2 ZYX EFNB3 RANBP2 NUP188 EFNB2 NUP93 NUP54 ICAM1 SLC1A5 CD86 AP1M1 NUP58 GADD45GIP1 TFRC KDR MAPK1 ITGB1 RELA MAP3K7 KPNA1 TANK ITGB6 UBXN1 NLRP1 EPS15 CASP8 SUMO1 ZMYND11 EIF2AK2 IL6ST SLC25A5 YWHAE HTR2A CXCL12 ABI2 COPS6 RB1 GFI1 CUL1 IFIH1 CRTC1 ANPEP RHOA FMR1 NUP42 WWP2 UPF1 FBLN1 DYNLL1 HLA-DRB1 TRIM23 AP3M1 ATF7 CREBBP NUP160 IKBKB TNPO1 SYNCRIP BRD2 ITCH IRAK1 RAB6A IL2RB SEH1L CXCR4 NXF1

Column: mmc4.xlsx-Viral_pathways-Influenza_A_Epstein-Barr_virus_infection_HTLV-I_infection_Measles_Hepatitis_B_and_C
Caption: Multimedia component 4Lung specific pathway based drugs
Genes (379): NFKBIE IRF9 IFNAR1 NFKBIB HLA-DMA HLA-DQA2 EIF3E TRAF2 FAS PSMD4 ACTB TBPL1 STAT6 IL1B EP300 GADD45G BRAF EIF2AK2 RAB9A ATF4 IFNA1 MAD1L1 FOSL1 IL1R1 SOS2 STAT2 ANAPC1 GADD45A ARAF APAF1 NRAS VDAC3 NFKBIA RXRA TNFAIP3 KAT5 CDKN2C BIRC5 PSMD13 TLN2 SMAD4 PIAS1 NFATC1 HSPA2 NEDD4 IFNAR2 MAD2L1 MAVS OAS2 CDKN2A JAK3 MAPK10 HSPA1B CCND2 PSMD3 ICAM1 CANX IFIH1 YWHAE CD28 CSNK2A1 SLC2A1 CIRSR CREB3L4 PPP3R1 BCL2L11 KRAS PSMD14 CREB3 TGFB3 IFIT1B CASP8 CD81 BTK RANBP3 GADD45B ANAPC5 TRAF3 CD209 TRADD PSMD7 RAB11A BAX TLR7 OAS1 GSK3B HRAS IL12B CASP12 AKT2 CCND1 IRF3 TAP1 RAN IRF7 TAB2 PPP3CA ADAR FDPS EGFR MAP2K6 SRF CCL5 EGR1 SIN3A HSPG2 IL2 CDC20 OCLN RAE1 CD44 PPP3R2 PML MAPK11 CASP1 TERT ELK1 LCK DDB1 CASP3 ITGB2 CTNNB1 MAPK8 TGFBR1 PSMD12 PRKACA NFATC4 XIAP NFKB1 NFKB2 RIGI ANAPC4 STAT5B ADCY6 SOS1 CD3D PRKCA CALR PSMC4 HSPA8 VIM TLR4 TIRAP CDK4 PSMC5 MAP3K7 CHEK2 DNAJB1 CCNE1 E2F3 CD4 MAP3K3 CDK6 BCL2 PSMC1 CCNA2 JAK1 IL2RA MAPK14 RELB BAK1 NRP1 TYK2 FADD CDKN1B ZFP36 PSMC6 IL2RB SKP2 CRTC1 TRAF5 TAPBP IRAK4 FCER2 CREB3L2 ANAPC10 IFNA7 PIK3CA ISG15 ESPL1 XPO1 TCF3 MAP3K1 CDC23 LYN BUB3 ATP6AP1 ETS1 JAK2 TGFB1 RAF1 CSF2 CYCS PIK3R1 STAT3 TP73 VDAC2 IFNA2 BCL2L1 TGFB2 TRRAP SNW1 IFNG USP7 MAPK1 PPP3CC CCNA1 ATR AKT1 IKBKG MAP2K7 MDM2 YWHAQ ATM OAS3 MAP2K4 PPP3CB HDAC1 MSX2 HLA-C CIITA RAC1 RIPK1 CRTC2 TP53 PSMD1 CDC27 IKBKE PRKACB MYD88 DLG1 CREB1 TBK1 NFYB TAB1 IL6 SYK SLC25A4 PDIA3 YWHAB MMP9 RUNX3 SAP30 YWHAZ MAP2K1 MAPK9 PSMD2 MAP2K3 IRAK1 CDKN1A IFNGR1 ELK4 PTEN KAT2B BUB1B CHEK1 BLNK RSAD2 RBPJ HLA-DRB5 IL2RG HSPA1L PIK3R3 CD3E MX1 CRTC3 CREBBP VDAC1 IL1A NXF1 SRC PSMD6 ANAPC7 ADCY7 B2M STAT5A TLN1 CCND3 CSNK2A2 BAD IL1R2 BID SMAD3 LTA CCNB2 DNAJC3 ANAPC11 HES1 FASLG TICAM1 HDAC2 MYC EGR2 MAPK3 IKBKB DDX3X TLR2 PSMC3 CXCL10 ADRM1 CR2 CBLB CDK2 PTTG1 PSMD8 EIF2S1 FOS NFATC2 CREB3L1 RCHY1 SLC25A5 MAP2K2 PSMC2 HLA-B PIK3R2 CCL2 KAT2A RELA SMAD2 HSPA1A PRKCB E2F1 TBP SPI1 HSPA6 MAPK13 LTBR PCNA TNFRSF1A IFNB1 CDC26 HLA-E DDB2 TLR9 TRIM25 TLR3 RANBP1 TGFBR2 CASP10 VAC14 CDC16 CSNK2B KPNA1 CLEC4M E2F2 TRAF6 HLA-A ETS2 PTK2B CD247 JUN CD40 ATF2 HLA-DRA PLCG2 HLA-DRB1 PPARA CASP9 IFIT1 ANAPC2 PYCARD CDKN2B IFNA14 POLB STAT1 PRKCG CD3G GRB2 IL12A MSN TNF PSMD11 STAT4 CD19 SLC25A6 TNFSF10 CHUK NCOR2 RB1

Column: mmc4.xlsx-Viral_carcinogenesis-Viral_carcinogenesis
Caption: Multimedia component 4Lung specific pathway based drugs
Genes (134): STAT3 HNRNPK SND1 GTF2H1 HDAC8 LYN SYK YWHAE CDKN2A HLA-C CHEK1 DLG1 IRF9 PSMC1 CDK4 SNW1 PRKACB JAK3 GTF2A1 YWHAQ CDKN1B PIK3R3 HDAC1 TRAF5 ATP6V0D2 HDAC11 CCR5 IL6ST RANBP1 CDK6 CDK1 HDAC4 HDAC2 VAC14 NRAS CCNE1 TRAF1 C3 GTF2E1 PXN HLA-E ATF4 CCND3 POLB MRPS18B RBL2 PMAIP1 CDKN1A RAC1 SP100 KRAS TRADD CREB3 PRKACA CDC20 BAD SKP2 CDC42 ACTN4 DDX3X STAT5B RBL1 HDAC6 SRC ATF2 PIK3CA MAPKAPK2 CCND1 PRKACG LTBR HLA-A YWHAB HLA-B GSN CASP8 EGR2 YWHAH TBP PIK3R1 RB1 RELA JUN BAK1 CREBBP IRF7 DDB1 SRF HDAC9 GTF2B REL CCNA1 NFKBIA EIF2AK2 UBE3A STAT5A TP53 CASP3 GRB2 RBPJ HRAS EP300 YWHAZ UBR4 TRAF2 RHOA DNAJA3 YWHAG ACTN1 CDK2 NFKB2 JAK1 CCNA2 VDAC3 CDKN2B HDAC3 TRAF3 NFKB1 KAT2B MAPK1 CREB1 MAPK3 USP7 GTF2E2 KAT2A BAX CREB3L2 IRF3 MDM2 HDAC5 TBPL1 CCND2 SCRIB CREB3L1 HDAC7

Column: mmc4.xlsx-mRNA_splicing-mRNA_splicing
Caption: Multimedia component 4Lung specific pathway based drugs
Genes (282): NAA38 THOC3 RBPMS PQBP1 HTATSF1 PABPN1 CELF3 LSM1 THOC7 NCBP1 RBMX MBNL1 SART3 ZNF830 ACIN1 SF3A2 DDX39B SF1 HNRNPH2 RBM17 PRPF38A DHX15 SNRPD2 CRNKL1 SMNDC1 SNRPD3 DNAJC8 PRPF38B DDX5 CWC27 PTBP1 TXNL4A PTBP2 PDCD7 MFAP1 USB1 RBFOX2 MBNL2 SRSF3 RBMX2 HNRNPUL1 WDR83 TRA2A RBMXL1 HNRNPF POLR2B HNRNPA1L2 THOC6 QKI PPP2R1A PPARGC1A CPSF1 SNRPC NOL3 SYNCRIP EIF4A3 SON NCBP2 GPKOW SAP18 MAGOHB SREK1 DHX9 SRPK1 PRPF40A GEMIN5 SRSF5 HNRNPD USP39 SCNM1 HNRNPA1 PRPF6 ZCRB1 THOC5 FIP1L1 MBNL3 CSTF3 RRP1B DDX20 DDX41 WBP11 SRSF1 ARB2A CIRSR SF3B1 ZCCHC8 BUD31 SF3B2 PRP4K CCAR1 RBM11 SNRPA SF3B4 CELF1 ZC3H13 DCPS DDX17 RALY DDX42 PPIG SNW1 SLU7 JMJD6 TXNL4B ZRANB2 RBM15B SNRPE RBM28 TRA2B PRCC ELAVL1 SF3B3 DHX8 NUDT21 DHX16 HNRNPA2B1 WDR33 HNRNPM FMR1 CD2BP2 SRSF9 RBM25 SUGP2 IK PCBP1 CPSF4 DDX23 RP9 SNRPD1 SF3A3 RNPS1 AAR2 POLR2H GEMIN4 SNRPB2 RBM41 SUPT6H KHSRP RBMY1A1 NONO SNRPB SRRT SRSF7 THOC2 CDC40 LSM4 CASC3 BCAS2 CPSF3 GTF2F2 RNPC3 POLR2J POLR2L C1QBP POLR2D CDK13 SNRPA1 AKAP8L POLR2A SNRNP70 SUGP1 PPP1R8 SMN1 DHX40 SRRM2 PPP2CA ARL6IP4 SF3A1 TNFAIP8L2-SCNM1 ECD PCF11 HNRNPA0 MAGOH POLR2E LGALS3 SART1 PRPF3 RBM10 GTF2F1 SRSF2 DHX38 GEMIN6 POLR2C FUS PPIL3 CPSF2 PRPF4 U2AF2 RSRC1 ZMAT2 METTL3 HABP4 SRSF4 CWC22 PRPF39 PCBP2 PTBP3 PNN WBP4 LSM2 MPHOSPH10 PAPOLA HNRNPK THRAP3 WTAP HNRNPC PPIL1 SNRNP200 POLR2G RBM4B SRSF10 PRPF31 RBM5 AKAP17A CTNNBL1 PRPF19 ZNF326 LSM3 SNRNP48 YBX1 DDX47 RBFOX1 SNRPG SCAF11 PRPF8 TFIP11 CSTF2 POLR2F SNRNP27 SNRPN HNRNPA3 PPIH HNRNPH3 ZNF638 RBM39 SMN2 SNRNP40 AQR SRPK2 PHF5A PLRG1 SRSF6 RBM22 U2AF1 CPSF7 YTHDC1 CDK12 CHERP HNRNPR SRRM1 HSPA8 HNRNPL UPF3B TTF2 SFPQ LUC7L3 U2AF1L4 IWS1 SMU1 PUF60 DDX46 HNRNPH1 SRSF11 PABPC1 USP49 SNRNP25 CLP1 IVNS1ABP EFTUD2 GEMIN2 LSM7 TARDBP STRAP RBM38 WT1 PPP4R2 CDC5L LSM5 HNRNPU SNRPF THOC1 RBM8A

Column: mmc4.xlsx-Ubiquitin_mediated_proteolysis-Ubiquitin_mediated_proteolysis
Caption: Multimedia component 4Lung specific pathway based drugs
Genes (122): STUB1 UBE2K HERC3 SAE1 UBE2NL BRCA1 ANAPC1 CDC27 PIAS1 ANAPC13 CBL VHL SKP2 SMURF1 KEAP1 UBE4B TRIM32 UBE2H UBA6 ANAPC7 FBXO4 KLHL13 MDM2 UBE2G1 SOCS1 RBX1 KLHL9 UBA7 CDC20 ANAPC2 UBE3A NEDD4L UBE2G2 CUL7 ANAPC11 UBE2C MAP3K1 UBE2J2 FBXW7 DDB1 UBE2E1 CUL4B SKP1 CUL1 TRIP12 UBE2D1 UBE2D2 CBLB UBE2D3 PML UBOX5 TRIM37 SIAH1 UBE2D4 AIRE UBE2W ANAPC10 BIRC2 FANCL CDC23 UBE2N ERCC8 BIRC6 ANAPC4 PPIL2 WWP1 UBE2M FZR1 UBE2E2 UBE2B WWP2 ITCH UBE2J1 UBE2Z DET1 UBE2R2 UBE2S CDC26 NEDD4 HERC4 UBA1 BIRC7 UBE2E3 UBE2U UBE2L3 MID1 CUL4A SMURF2 TRAF6 UBE2Q2 UBA2 BTRC UBE2I CUL5 HERC1 UBE3C PRPF19 RCHY1 PIAS4 HUWE1 UBE2O HERC2 CUL3 UBE2A SYVN1 PIAS3 ANAPC5 FBXW8 XIAP RNF7 FBXW11 CDC16 DDB2 UBA3 UBR5 BIRC3 SOCS3 UBE2L6 FBXO2 CDC34 PIAS2 CUL2

Column: mmc4.xlsx-Cytokine_Signaling-Cytokine_Signaling_in_Immune_system
Caption: Multimedia component 4Lung specific pathway based drugs
Genes (192): IL22 IL1A IL17RA CXCL8 IL17A CXCL10 HGF IRF9 AKAP9 DUSP4 VWF RIGI IL1RN OASL ICAM1 GH1 FCGR1A XAF1 PSMD7 HSP90B1 IL4 HLA-B EREG IL10 HLA-DQA2 PSMD8 IFNGR1 CALM2 RAF1 CALM1 CASP1 IFI27 JUNB IL1B MARK3 PSME2 GFRA2 PSPN EBI3 NUP214 EIF2AK2 HMOX1 CD86 IFNGR2 UBA7 TNFSF13 SYK NUP58 CD40LG IRAK3 ERBB2 USP18 PHB1 IL2 HLA-DRB3 IFNG YWHAZ IL1R1 HLA-DRB1 CALM3 ITGAM IFIT2 RSAD2 MX1 IFNA1 NOS2 JAK1 PIK3CA IL7 ITGB1 EIF4E2 IL2RA CD36 FN1 HIF1A JAK2 ARIH1 MUC1 MAOA IL13 HSP90AA1 MET STAT1 HLA-A IFIT3 PTGS2 HLA-DQB2 IRF5 PSMD1 IFI35 ISG15 MAPK3 CASP3 EGFR IL9 IL23A SHC1 CCR2 IL6R IFNB1 BCL2L1 PRKACA IL18R1 CCL2 IL37 TNFRSF17 OAS1 IFITM1 PSMC5 CCR1 IP6K2 CSF1 ADAM17 TNF NUP88 SAA1 FGG CCL20 CCL4 MAPK1 BST2 ITGAX NUP93 TRIM34 IFIT1 IFI6 CCL5 NUP54 IRF7 TWIST1 GBP1 NFKB1 BIRC5 NUP210 ITGA2B HLA-DQA1 SPTA1 VEGFA SOS1 RBX1 FLT3 IL33R PSMD14 CD4 OAS3 AKT1 POM121C TRIM21 TRIM14 MX2 STAT3 IFNA2 NUP98 IFITM3 TIMP1 NRG1 IL18 CSF3 FOS CHUK IL1R2 NUP62 NCAM1 PSMB5 OPRD1 HLA-DPA1 RAE1 UBB HLA-DPB1 CSF2RA MT2A NUP35 TRIM10 ARTN LTBR OAS2 ANGPT1 CSF2 IL38 CISH PIK3CD BRAF HLA-C CCL3 SAMHD1 HAVCR2 PIK3CB HLA-G SPTB PSMA4 IL6 MYD88

Column: mmc4.xlsx-Endoplasmic_reticulum-Protein_processing_in_endoplasmic_reticulum
Caption: Multimedia component 4Lung specific pathway based drugs
Genes (131): NPLOC4 EIF2S1 SYVN1 HSPA1B PLAA EIF2AK3 ATF6 HSP90AA1 MAPK9 YOD1 CRYAB STT3B PDIA3 RAD23A PPP1R15A DNAJB2 TRAF2 UBE2J1 PDIA4 EDEM1 DNAJC3 LMAN2 ERN1 FBXO6 BAG2 HSPH1 CAPN2 CAPN1 HSPA1L SEC24C WFS1 EDEM3 UBE2D2 FBXO2 CUL1 PDIA6 HYOU1 UBQLN4 RNF185 MAN1A2 CKAP4 RPN2 UBE2D3 CASP12 MAP3K5 HSPA1A HSPA8 EIF2AK1 STUB1 UBXN6 UBE2G2 BAX MOGS UGGT2 HERPUD1 STT3A DDOST VCP SSR3 TXNDC5 TUSC3 DERL2 MAPK8 BCAP31 CALR HSPA2 UBE2J2 OS9 SEC23B LMAN1 UBQLN2 SEL1L UBE4B DNAJB11 MAP2K7 SEC24A EIF2AK2 P4HB TRAM1 SEC31A PRKCSH NFE2L2 SVIP SSR4 SSR1 AMFR HSPA5 MAPK10 XBP1 RRBP1 BAK1 UBE2G1 NSFL1C DNAJC5 HSPBP1 NGLY1 SEC61B HSPA6 DDIT3 HSPA4L SIL1 DNAJA2 SEC13 HSP90AB1 DNAJA1 HSP90B1 SKP1 ATXN3 ERLEC1 RBX1 ATF4 SEC24B GANAB RPN1 SAR1A RAD23B DNAJC10 UBE2D4 RNF5 BAG1 MBTPS1 UBQLN1 DNAJC5B CANX DNAJB1 SEC61A1 UBE2D1 DERL1 EDEM2 BCL2 SEC23A

Column: mmc1.xlsx-I-Unnamed_1
Caption: Multimedia component 1Candidate gene based analysis of multi-omics data
Genes (15): ATP1B1 RIPK1 GNB1 OS9 AKAP8L PRKACA NUP214 ITGB1 ADAM9 TBK1 NHERF1 RAB7A SCARB1 RHOA PRKAR2B

Column: mmc1.xlsx-P-Unnamed_1
Caption: Multimedia component 1Candidate gene based analysis of multi-omics data
Genes (15): HSPD1 MIF PDIA3 XIAP RHOA ITGA6 ANXA2 YWHAE SMAD4 IGF1R ACTB TF MYH9 PTPRJ NPM1

Column: mmc1.xlsx-T-1-Unnamed_1
Caption: Multimedia component 1Candidate gene based analysis of multi-omics data
Genes (15): KCNJ2 PLEKHA4 HSD11B1 GBP1 STAT1 BST2 IRF7 MX1 SERPINB3 PTGER2 EIF2AK2 MAP2 CFB FGG IFI27

Column: mmc1.xlsx-P_T_I-Unnamed_1
Caption: Multimedia component 1Candidate gene based analysis of multi-omics data
Genes (15): INSR CD36 ACTB RHOA STAT1 YWHAE LDLR OS9 PRKACA HSPD1 ITGB1 IGF1R FN1 LRP1 NRG1

Column: mmc1.xlsx-Top_10_genes-based_drugs-Combined_top_ten_genes_from_each_analysis_based_drugs
Caption: Multimedia component 1Candidate gene based analysis of multi-omics data
Genes (38): IGF1R XIAP PRKACA BST2 RIPK1 CHRNA7 AKAP8L CDK5 FGG FN1 GNB1 NHERF1 CFB CD36 RAB7A ACTB KCNJ2 ITGA6 HSPD1 HSD11B1 RHOA IRF7 EIF2AK2 INSR CTSH ITGB1 NRG1 YWHAE LDLR MYH9 SERPINB3 ANXA2 OS9 STAT1 LRP1 SCARB1 PLEKHA4 MIF

Column: mmc3.xlsx-I-Unnamed_7
Caption: Multimedia component 3Network analysis based lung-specific multi-omics data
Genes (205): GADD45GIP1 VIM TFRC RHOA USP7 MAP3K7 DDX3X FMR1 WDR48 TLN1 POLA1 RIPK1 DYRK1A HSPA8 PSIP1 KAT2A IFIT1 EFNB3 HLA-DRA POLR2E SYNCRIP YWHAB RAD23A DYNLL1 BIN1 CUL5 GFI1 EIF4A2 ELOC TP73 PARD6A EIF4G1 ISG15 VRK2 RANBP2 AZI2 KPNA2 SHC1 SYK CRTC3 RACK1 TOP1 EP300 IKBKB HSPD1 ZC3H7B STING1 PAK2 UPF1 IDE NFX1 WWP2 SP1 RB1 SUMO1 CUL7 BTRC CD46 COPB1 NUP205 ITSN2 HNRNPK TANK UBR5 NUP42 KDM4A RAE1 IRF7 KAT2B CLEC4G PML CTNNB1 SP100 EIF4H GTF2B DCAF1 NUP107 LCK DERL1 H2AX ITGA5 NUP188 SCARB2 TBP RELA YWHAE NUP62 NPM1 NUP88 KRT8 CFLAR CUL2 NUP54 SCRIB FBXW7 DAG1 TP53 PCNA NUP98 CALCOCO2 TSG101 NUP214 HNRNPA1 RAN RCC1 RTN3 TBK1 EIF4A1 EPHA2 TNFRSF14 TBKBP1 IPO5 EIF2AK2 MDM2 UBXN1 NXF1 KPNA1 LAMP1 BUB1 UBE3A KCTD5 TAF5 SUV39H1 SNAPIN RBL1 CD81 FYN MAVS SCARB1 IK KPNA3 CENPU TSC2 RBX1 NUP58 PVR CUL1 ICAM1 KAT5 UBR4 NUP210 CASP8 LYN KRT19 IVNS1ABP FDPS ABI2 GTF2E1 CREBBP PSMA7 UBE2I CBX5 ITCH PAAF1 KRT18 APOA2 SIRT1 SLC25A5 ITSN1 NFKBIA VAPB C1QBP COPS6 BANF1 RTRAF HLA-B RNF216 DYNC1LI1 IL6ST SND1 DDB1 NEDD4 NUP160 HLA-DRB1 ITGA2 NUP93 DYNLT1 GRB2 CCDC86 STAT1 BRD4 CAV1 SEH1L CLEC4M ITGB1 NEDD4L PRMT6 RXRA TRIM28 TNFRSF1A VDAC1 SNW1 CUL4A PLCG1 RIGI STAT3 KPNB1 CCNA2 CEBPA CARM1 FBXL2 NLRX1 BRD2 CLDN1 NUP153

Column: mmc3.xlsx-I-Unnamed_8
Caption: Multimedia component 3Network analysis based lung-specific multi-omics data
Genes (111): PRPF6 SF3A3 HSPA8 RNPS1 BCAS2 SNRPD2 SNW1 SMU1 PRPF31 SNRPA1 HNRNPA2B1 MAGOHB LSM7 DDX5 SNRPD3 PPIL1 PCF11 SART1 LSM2 DHX38 GTF2F2 PRPF8 SNRPE FUS SNRPD1 SF3A2 U2AF1 CDC5L SART3 PPIL3 TFIP11 PRPF3 SNRPB2 USP49 SLU7 HNRNPH3 PABPC1 HNRNPD SF3B1 LSM4 SNRPG POLR2E WBP11 HNRNPH1 PPIH CTNNBL1 LSM5 SF3B3 UPF3B HNRNPUL1 DHX8 GTF2F1 CPSF7 DDX39B SRRM1 CHERP YBX1 RBM41 DHX9 SRSF7 PCBP1 SNRPC POLR2G CD2BP2 HNRNPM PQBP1 PRPF19 GEMIN5 DDX41 MFAP1 HNRNPC HTATSF1 SNRNP70 ESS2 SRRM2 USP39 RBPMS EIF4A3 PCBP2 POLR2J HNRNPK SMNDC1 SYNCRIP DHX15 POLR2C CSTF2 HNRNPF DDX42 SRSF3 LSM3 RBM5 ELAVL1 HNRNPA1 SNRNP27 NUDT21 SNRNP25 PRPF4 SF3A1 PUF60 SNRPF POLR2A POLR2L IK PTBP1 CPSF1 METTL3 CDC40 PLRG1 SNU13 SNRPN RALY

Column: mmc3.xlsx-I-Unnamed_9
Caption: Multimedia component 3Network analysis based lung-specific multi-omics data
Genes (126): ESS2 SF3A2 DHX9 C1QBP MBNL3 SNRPN RNPS1 HNRNPF DDX17 CELF3 SMNDC1 SNRPF LSM3 SF3B1 PPP1R8 SLU7 TARDBP SNRPG CCAR2 MPHOSPH10 LSM7 CD2BP2 SNRPA1 DHX38 MBNL1 PPIL1 PRPF19 SART3 SREK1 SMN2 SMU1 FMR1 RBM28 PTBP2 RBM25 RRP1B HSPA8 SNRPD1 IWS1 DHX15 RALY DHX8 SNRNP25 SNRPD3 MFAP1 CDC40 SMN1 LSM4 PLRG1 ZPR1 HNRNPM LSM5 EIF4A3 IVNS1ABP SNRNP27 SRSF3 PTBP1 USP39 SART1 PRPF3 MAGOHB KHDC4 JMJD6 SF3A1 DDX5 AKAP8L GEMIN5 SF3B3 PRPF8 USP49 AAR2 IK DDX20 PPIL3 TFIP11 WBP11 PPP2CA HNRNPA1 PRPF31 SNU13 SNW1 SRSF7 SNRNP70 GEMIN2 CTNNBL1 AKAP17A U2AF1 SAP18 HNRNPH1 PQBP1 PPP2R1A BCAS2 CDC5L SRRM2 NONO SNRPB2 KHSRP RBM5 ARL6IP4 SNRPE SNRPD2 SYNCRIP RBFOX1 LGALS3 YJU2 PUF60 LSM2 HNRNPC SF3A3 PRPF4 DDX39B PPIH HNRNPA2B1 PABPC1 YBX1 RBM10 DDX41 QKI HNRNPH3 SFPQ LUC7L3 PRPF6 LSM1 SRPK2 SRRM1 HNRNPK

Column: mmc3.xlsx-I-Unnamed_10
Caption: Multimedia component 3Network analysis based lung-specific multi-omics data
Genes (143): PCF11 TUT1 DHX8 SF3A1 RBM25 U2AF1 SNRNP70 WBP11 SART1 EIF4A3 SNRPB2 SNRPD1 DDX41 SART3 TARDBP HNRNPA1 HNRNPC SMU1 HNRNPK IWS1 PQBP1 SYNCRIP DDX20 RBM5 LSM2 RNMT AKAP8L CCAR2 HNRNPH3 DHX38 HNRNPH1 DDX17 PRPF3 PTBP1 C1QBP SRRM1 GEMIN2 AICDA CPSF7 QKI NUDT21 LSM7 LGALS3 LSM4 CSTF2 YJU2 NONO PABPC1 PRPF8 HNRNPM SF3A2 SRSF3 LSM3 SNRNP25 KHDRBS2 RBFOX1 ZPR1 AKAP17A PAN3 PPIH TSEN54 RBBP6 LSM5 CELF3 FASTKD5 NCBP3 RBM10 RNPS1 RALY PRPF6 SNRPD2 PUF60 RRP1B USP49 CD2BP2 SNRPG YBX1 PRPF4 BCAS2 KHDRBS3 DDX5 SF3B3 PRPF31 SMNDC1 PTBP2 JMJD6 TFIP11 DDX39B MFAP1 HSPA8 SAP18 LSM1 SFPQ DDX1 RBM28 SNRPE LUC7L3 SREK1 SF3B1 KHSRP DHX9 RAMAC IK ARL6IP4 PPIL1 PLRG1 PRPF19 CPSF1 SNW1 SRSF7 SRPK2 GRSF1 DHX15 SMN2 PPIL3 GEMIN5 SNRNP27 SNU13 USP39 SNRPA1 AAR2 PAN2 PRKACA XRN2 METTL3 HNRNPA2B1 SNRPF CDC5L SNRPD3 HNRNPF MBNL1 SF3A3 CDC40 SRRM2 SLU7 CTNNBL1 MBNL3 SMN1 FMR1 MAGOHB ESS2 KHDC4 PPP1R8

Column: mmc3.xlsx-I-Unnamed_12
Caption: Multimedia component 3Network analysis based lung-specific multi-omics data
Genes (100): CDK2 EP300 BAD H4C9 CASP8 CDC20 SND1 DDX3X H4C16 YWHAZ H4C6 HDAC3 UBE3A STAT3 HDAC2 EIF2AK2 TRAF3 KAT2B YWHAB CDKN1A HDAC5 H4C5 YWHAG SKP2 HRAS DNAJA3 HLA-B GRB2 STAT5A NRAS TRAF1 REL RB1 TP53 UBR4 MDM2 NFKB1 MRPS18B JUN POLB H4C15 HDAC11 TRAF5 KAT2A HDAC7 USP7 H4C4 H4C1 CCNA1 H2BC21 GTF2B ATF2 ATF4 PRKACB TBP H4C8 GTF2H1 RELA CDK4 PRKACG RAC1 H4C2 CREBBP ACTN1 NFKBIA HNRNPK H4C14 SNW1 YWHAE PKM IL6ST YWHAQ GTF2E1 HDAC4 DDB1 HDAC1 RBL1 GTF2E2 PRKACA PXN H4C3 MAPKAPK2 CDKN1B IRF7 H4C12 CCNA2 CCNE1 HDAC9 H4C11 KRAS RHOA YWHAH SYK LYN SCRIB CCND3 NFKB2 CDKN2A H4C13 SP100

Column: mmc3.xlsx-I-Unnamed_13
Caption: Multimedia component 3Network analysis based lung-specific multi-omics data
Genes (74): UBE2S NEDD4L UBE2J1 SMURF1 KEAP1 CDC20 DET1 TRIM37 CUL3 ERCC8 FBXO2 UBE3A UBE2I UBR5 ANAPC13 HERC4 BIRC2 SKP2 SKP1 RNF7 ELOC CDC34 HERC3 UBE2E1 UBE2U MAP3K1 TRIM32 UBE2M PML HUWE1 NEDD4 UBE2G1 RBX1 UBE2L3 BRCA1 ELOB CUL2 FBXW8 UBE2D2 MDM2 SOCS3 UBE2D1 CUL1 FBXW7 VHL UBE2Z FBXW11 CUL7 UBE2N ANAPC5 SMURF2 WWP2 UBE2G2 BTRC CUL5 DDB1 CBL UBE2K UBE2E3 UBE2D4 AIRE HERC2 PIAS4 BIRC3 SYVN1 PRPF19 CDC16 TRAF6 ITCH STUB1 CUL4A UBE2D3 CUL4B PRKN

Column: mmc3.xlsx-I-Unnamed_14
Caption: Multimedia component 3Network analysis based lung-specific multi-omics data
Genes (80): HSP90B1 UBE2D1 SKP1 CUL1 UBE2D2 UBQLN1 DNAJA1 ERO1A HSPA4L LMAN1 HSPA1A PDIA4 DDOST LMAN2 NPLOC4 DERL2 UFD1 RPN2 HSP90AA1 SEL1L ERLEC1 SSR4 ATF4 EDEM3 UBE2G2 STT3A DNAJB11 MBTPS1 MOGS DERL1 SYVN1 CALR UBE2J1 PDIA3 UBE2D3 HSPA6 HSP90AB1 NSFL1C ERO1B ATF6 WFS1 HSPA8 EIF2S1 CKAP4 SAR1A SEC24C RPN1 P4HB SEC61A1 UGGT2 HSPA1B DNAJB1 MAPK10 BCL2 HSPA1L FBXO6 SIL1 HYOU1 CANX RNF185 DNAJC10 RBX1 SELENOS HSPA5 FBXO2 HERPUD1 RAD23A STUB1 HSPA2 NGLY1 PRKN SEC31A BAG2 UBE2G1 BCAP31 UBE2D4 GANAB OS9 VCP EIF2AK2

Column: mmc3.xlsx-I-Unnamed_15
Caption: Multimedia component 3Network analysis based lung-specific multi-omics data
Genes (68): SNRNP27 PRPF31 SNRPF SNRPE CTNNBL1 SNW1 HNRNPC PQBP1 PPIL1 DHX38 HSPA1L LSM5 SRSF7 PRPF6 PRPF3 CDC40 SMNDC1 HSPA2 SNRPG LSM3 SF3A3 BCAS2 PRPF4 PRPF8 PPIH USP39 RBM25 SNU13 DDX42 EIF4A3 SF3A2 SLU7 MAGOHB DDX39B HSPA1B U2AF1 SRSF3 PRPF19 HSPA6 SNRPB2 ALYREF HSPA1A DHX15 SART1 SF3B1 SF3B3 HNRNPM HNRNPA1 SNRPD1 LSM4 LSM2 SF3A1 SNRPD3 PUF60 DHX8 SNRNP70 CHERP DDX5 CDC5L WBP11 LSM7 SNRPA1 HNRNPK SNRPC SNRPD2 HSPA8 PCBP1 PLRG1

Column: mmc3.xlsx-P-Unnamed_5
Caption: Multimedia component 3Network analysis based lung-specific multi-omics data
Genes (219): CREB3 TRIM5 UBE2I RPSA DDX3X TAP1 PLCG1 XPO1 FBLN1 NEDD4 NPM1 NEDD4L GBF1 ABI2 CUL2 WASF2 PML RIGI ICAM1 CD86 WWP2 CCR5 CTBP2 HLA-DRB1 CALCOCO2 CRTC1 EIF4A2 SP1 PRMT6 CTBP1 RIPK1 KAT2B KPNB1 RACK1 MAP3K5 HLA-B HLA-A TRAM1 SGTA DDB1 NUP85 CUL5 ITGA5 SRC CD81 SIRT1 PSMB9 EPHA2 CEBPA EP300 KAT5 NXF1 AP1M1 IKBKB CREB1 CD4 LYN UBR4 HNRNPA1 HCK MICB MAPK3 LDLR TSC2 COPS6 TNFRSF14 AXL TNPO1 BIN1 TRIM25 KARS1 KRT19 PDGFRA TP73 RAB6A ITGB5 EIF4G1 IRF7 RCC1 GRB2 TBK1 HLA-DRA DYRK1A PAK2 CUL1 BANF1 CXADR IRAK1 NFKBIA EIF2AK2 IPO7 POLA1 SLC25A5 PSMB1 EIF4A1 BAX TP53 NFX1 PSMA7 HNRNPK KPNA2 CENPA SLC1A5 PSMB10 STAT3 ITGB1 ANPEP CTNNB1 PSMB6 VAC14 PARD6A STAT1 RAD23A H2AX CAV1 SRPK1 LCK MRE11 IVNS1ABP EFNB3 CXCR4 RAN RELA NUP93 PCNA KRT18 VDAC1 TFRC KRT8 CUL7 ITGAV ATF7IP TNFRSF1A UBR5 PAAF1 C1QBP SUV39H1 RB1 PSMB5 PSMB8 PACS2 HLA-C SNW1 ITSN2 TOP1 PIK3R1 UPF1 DYNC1LI1 IRF3 KLC1 CBX5 YWHAE PSMC3 VIM EPS15 LAMP1 HSPA8 DERL1 NCAM1 CENPU GTF2E1 PSMB2 FKBP8 IFIT1 SEH1L TSG101 FDPS PSMB4 NUP62 BTRC SUMO1 MAPK1 PDCD6IP RBX1 TLN1 NUP153 RHOA CARM1 PSMA3 AP3M1 CDC25C HSPD1 KDR SET FYN AP1G2 APOBEC3G BRD4 PSMB7 KDM4A PSMA4 SHC1 ERCC3 UBE3A FBXW7 EIF4E CFLAR YWHAB TANK CREBBP RAE1 COPB1 HCFC1 WDR48 CCNA2 POLR2E MDM2 RBL1 BECN1 ITCH ISG15 SNAPIN RCOR1 STAT2 PSIP1 CASP8 MPDZ CUL4A ITGA2
